Paper: PMC8176227
Source: Rummagene, which extracts columns of genes from supplementary tables. Genes are given as human symbols even where the study used another organism, and not in the table's order.

Column: fimmu-12-639834.nxml--Cytokine
Caption: diseases (67, 68). This has also been observed in chlamydial infections (69, 70) ( **Table 2**)  IL-1 family in Chlamydia infectionIL-1αIL-1βIL-18IL-33IL-1RaIL-36RaIL-36/β/γIL-37IL-38
Genes (6): IL10, IL13, IL17A, IL1B, IL4, IL6

Column: fimmu-12-639834.nxml--IL-family
Caption: diseases (67, 68). This has also been observed in chlamydial infections (69, 70) ( **Table 2**)  IL-1 family in Chlamydia infectionIL-1αIL-1βIL-18IL-33IL-1RaIL-36RaIL-36/β/γIL-37IL-38
Genes (5): IL18, IL36RN, IL37, IL38, IL6R
